Paper: PMC12220508
Source: Rummagene, which extracts columns of genes from supplementary tables. Genes are given as human symbols even where the study used another organism, and not in the table's order.

Column: 12888_2025_Article_7096.nxml-Table_2-Nearest_Gene
Genes (9): CABP1 MIER1 HTT NT5C2 FGFBP3 IHO1 ADARB1 RERE LTBP3

Column: 12888_2025_7096_MOESM1_ESM.xlsx-Table_S1-Unnamed_11
Genes (19): TTC28 ESR2 RERE PRMT6 SCAI INPP5F NR3C1 PHLDB1 TTYH3 IP6K2 MIER1 OLFM4 MEF2C STK24 ILRUN SFMBT1 MSANTD1 NT5C2 ZHX3

Column: 12888_2025_7096_MOESM1_ESM.xlsx-Table_S2-Unnamed_11
Genes (24): CABP1 MIER1 COPS4 SLC27A5 TXNL1 UNC5D TCF4 RPEL1 PPARG SAMD3 ERC2 CRB1 LRP1B FGFBP3 PRMT6 NR3C1 ESR2 IHO1 SEMA3F TJP2 DAG1 RERE MAGI1 RBMS3

Column: 12888_2025_7096_MOESM1_ESM.xlsx-Table_S3-Unnamed_11
Genes (52): TOX NRG1 BMERB1 ATP5MG TANGO2 GRIA1 FBXL17 ZNF423 SORCS3 SFMBT1 EZH2 PRMT6 ADARB1 SGCZ DENND1A MSRA IHO1 QSER1 DICER1 LTBP3 FAT3 PPARG CLIP2 CPN1 HTT RBMS1 TTC28 EHHADH USP3 ZFYVE28 COQ8A SLC27A5 CABP1 INPP4B EMILIN3 SCAI SETD5 SYT16 ENTREP2 VRK2 MEGF11 MAP3K7 MIER1 ZHX3 NT5C2 RTN4 NXPE3 MAD1L1 FGFBP3 SHANK2 ERC2 UHRF1
